Paper: PMC3602599
Gene lists read by software from the paper's tables and supplementary files (Rummagene). Names were converted to human gene symbols, whatever the organism studied; row order is not kept.

Column: pone.0058881.s004.xls-Sheet1-Unnamed_1; pone.0058881.s005.xlsx-Sheet2-Unnamed_4
Caption: status of Hardy Weinberg equilibrium, allelic frequencies in cases and controls is provided in **Table S3**  Characteristic of 91 SNPs from 55 genes studied in three different populations (Punjab; Jammu and Kashmir; and Orissa) of India. (XLS)  Click here for additional data file
Genes (50): ADIPOQ ALDH9A1 CDKAL1 COMT ENPP1 FOXC1 FOXC2 FTO GCK GRB10 GRB14 HHEX HTR2A HTR2C IDE IL6 INPPL1 INSR IRS1 JAK3 KCNJ11 LEP LEPR NOTCH2 PCK1 PCK2 PDX1 PHF23 PIK3R1 PKLR PPARD PPARG PPARGC1A PRKAG3 PTPN1 PTPRS RXRA SIRT1 SLC2A2 SLC30A8 SOCS3 SREBF1 TCF7L2 THADA TOM1L2 TRAF2 TSPAN8 UCP2 UCP3 WFS1

Column: pone.0058881.s002.xls-Sheet1-Unnamed_2
Caption: SNPs from 55 candidate genes, most of which are previously associated with T2D susceptibility (**Table S1**)  Details of the SNPs selected for present study. (XLS)  Click here for additional data file
Genes (48): ADIPOQ ALDH9A1 CDKAL1 COMT ENPP1 FOXC1 FOXC2 FTO GCK GRB10 GRB14 HHEX HTR2A HTR2C IDE IL6 INPPL1 INSR IRS1 JAK3 KCNJ11 LEP LEPR PCK1 PCK2 PDX1 PHF23 PIK3R1 PKLR PPARD PPARG PPARGC1A PRKAG3 PTPN1 PTPRS RXRA SIRT1 SLC30A8 SOCS3 SREBF1 TCF7L2 THADA TOM1L2 TRAF2 TSPAN8 UCP2 UCP3 WFS1
